Paper: PMC12044656
Source: Rummagene, which extracts columns of genes from supplementary tables. Genes are given as human symbols even where the study used another organism, and not in the table's order.

Column: CAS-116-1424-s001.docx-6-
Genes (13): ARID1A, ASXL1, ATM, BRCA1, BRCA2, CHEK2, ERBB2, MDM2, NOTCH3, TERT, TET2, TP53, TSC1
